Paper: PMC11773817
Gene lists read by software from the paper's tables and supplementary files (Rummagene). Names were converted to human gene symbols, whatever the organism studied; row order is not kept.

Column: uxae096_suppl_supplementary_mateirals.pdf-0-Marker
Genes (22): BTLA, CD14, CD19, CD22, CD24, CD27, CD38, CD40, CD5, CD86, CR2, CXCR3, CXCR5, ENTPD1, ICOSLG, IL6R, MME, PRTN3, SDC1, SPN, TNFRSF13B, TNFRSF13C
